Paper: PMC13690923
Gene lists read by software from the paper's tables and supplementary files (Rummagene). Names were converted to human gene symbols, whatever the organism studied; row order is not kept.

Column: 10456_2026_10093_MOESM1_ESM.xlsx-Ridge_plot-GOBP_CELLULAR_RESPIRATION
Genes (107): ACLY, ACO1, ATP5F1A, ATP5F1B, ATP5PD, ATP5PO, CCNB1, CDK1, CHCHD5, CISD1, COA6, COQ9, COX4I1, COX5B, COX6A1, COX6B1, COX6C, COX7A2, COX7A2L, COX7B, COX7C, COX8A, COXFA4, CS, DLD, DNAJC15, ETFA, ETFDH, FLNB, GPD1, IDE, IDH1, IDH2, IDH3A, IDH3B, IDH3G, IFNLR1, IMMP2L, KGD4, MDH1, MSH2, MT-ATP6, MT-ATP8, MT-CO1, MT-CO3, MT-ND1, MT-ND2, MT-ND3, MT-ND4L, MTFR1, MTLN, NDUFA1, NDUFA10, NDUFA11, NDUFA12, NDUFA2, NDUFA3, NDUFA5, NDUFA6, NDUFA7, NDUFA9, NDUFAF1, NDUFB10, NDUFB3, NDUFB4, NDUFB5, NDUFB6, NDUFB7, NDUFB8, NDUFB9, NDUFC1, NDUFC2, NDUFS2, NDUFS3, NDUFS4, NDUFS5, NDUFS6, NDUFS8, NDUFV1, NDUFV2, NDUFV3, NIPSNAP2, OXA1L, PARK7, PDHA1, PNPT1, SCO2, SDHAF4, SDHB, SDHC, SDHD, SLC25A13, SLC25A33, STOML2, SUCLA2, SUCLG1, SUCLG2, TRAP1, UQCC2, UQCC3, UQCR10, UQCR11, UQCRB, UQCRC2, UQCRFS1, UQCRH, UQCRQ

Column: 10456_2026_10093_MOESM1_ESM.xlsx-Ridge_plot-WP_BASE_EXCISION_REPAIR
Genes (18): APEX1, FEN1, HMGB1, LIG3, MBD4, NTHL1, PARP1, PARP2, PCNA, POLB, POLD2, POLD3, POLE, POLE2, POLE3, POLL, UNG, XRCC1

Column: 10456_2026_10093_MOESM1_ESM.xlsx-Ridge_plot-WP_DNA_MISMATCH_REPAIR
Genes (18): EXO1, LIG1, MLH1, MSH2, PCNA, PMS2, POLD2, POLD3, POLE, POLE2, POLE3, RFC1, RFC2, RFC3, RFC4, RPA1, RPA2, RPA3

Column: 10456_2026_10093_MOESM1_ESM.xlsx-Ridge_plot-GOBP_NUCLEOSOME_ORGANIZATION
Genes (48): ASF1A, ASF1B, DNAJC9, H1-1, H1-2, H1-3, H1-4, H1-5, H2AC25, H2BC10, H2BC11, H2BC13, H2BC3, H2BC4, H2BC7, H2BC9, H3-3A, H3C12, H3C13, H3C14, H3C15, H3C4, H3C6, H3C7, H4C1, H4C11, H4C12, H4C13, H4C14, H4C15, H4C16, H4C3, H4C6, H4C8, H4C9, HAT1, HMGB2, MACROH2A2, MCM2, NAP1L3, NAP1L5, NPM1, POLE3, SMARCD2, SMARCD3, SMARCE1, TSPYL4, TSPYL5

Column: 10456_2026_10093_MOESM1_ESM.xlsx-Ridge_plot-WP_TGFBETA_RECEPTOR_SIGNALING
Genes (20): BMP4, CREBBP, EGF, ENG, EP300, FKBP1A, JUN, LEF1, MAPK3, RUNX3, SERPINE1, SKI, SMAD1, SMAD7, TGFB1, TGFBR2, TGFBR3, TNF, ZEB2, ZNF423

Column: 10456_2026_10093_MOESM1_ESM.xlsx-Ridge_plot-GOBP_REGULATION_OF_SUPEROXIDE_METABOLIC_PROCESS
Genes (23): CD177, CD36, CLEC7A, CYBA, CYBB, DUOX2, GNAI2, ITGAM, ITGB2, MPO, NCF1, NCF2, NCF4, NOS2, NOS3, NRROS, PREX1, SH3PXD2A, SLC1A1, SOD3, SYK, TGFB1, TYROBP

Column: 10456_2026_10093_MOESM1_ESM.xlsx-Ridge_plot-GOBP_REGULATION_OF_CELL_SHAPE
Genes (56): ARHGAP15, ARHGAP18, CCL2, CCL24, CCL3, CCL7, CDC42EP1, CDC42EP2, CORO1A, CSF1R, DIAPH1, DLC1, DMTN, DNMBP, EPB41, EPB42, EPS8, FBLIM1, FERMT2, FES, FGD2, FGD3, FGD4, FGR, FMNL1, FMNL3, FN1, FYN, GNA12, GNA13, HCK, ITGA7, ITGB2, KDR, LST1, MARK2, MSN, MYH10, MYH9, PALM, PALMD, PARVB, PLXNA1, PLXNA2, PLXND1, PRAG1, PTK2B, RHOG, SEMA4A, SEMA4D, SHROOM3, SPTA1, STRIP2, SYNE3, TAOK2, VIL1

Column: 10456_2026_10093_MOESM1_ESM.xlsx-Ridge_plot-GOBP_ACTIVATION_OF_IMMUNE_RESPONSE
Genes (160): ACOD1, ALPK1, BAG6, BCAR1, BCL2, BLK, BLNK, BTK, BTNL2, BTNL9, C1QA, C1QB, C1QC, C3AR1, C4B, C5AR1, C5AR2, C6, C7, CARD11, CAV1, CBLB, CD19, CD22, CD226, CD300A, CD300LF, CD36, CD38, CD3D, CD3E, CD40, CD47, CD55, CD5L, CD79A, CD79B, CFB, CFP, CGAS, CLEC4E, CLEC6A, CLEC7A, CMTM3, COLEC12, CREBBP, CSK, CTLA4, CTSS, CYBA, DAB2IP, DUSP3, EP300, ERMAP, FCER1G, FCGR2B, FFAR2, FGR, FLOT2, FOXP3, FPR1, FYB1, FYN, GPATCH3, GRAMD4, GRB2, HAVCR2, HCK, HEXIM1, IL1B, INPP5D, IRAK2, IRF7, KLRD1, KLRK1, LAPTM5, LAT2, LAX1, LCK, LCP2, LGALS3, LILRA6, LIMK1, LPXN, LRRC19, LSM14A, LTF, LYN, MAPKAPK2, MEFV, MFHAS1, MS4A1, MYO1G, NCKAP1L, NECTIN2, NFAM1, NFATC2, NFKBID, NINJ1, NLRC4, NLRP3, NLRP6, NOD1, NR1D1, NR4A3, OAS3, OASL, PIK3AP1, PIK3CD, PLA2G6, PLCG1, PLCL2, PRAM1, PRKCB, PRKCE, PRKCH, PRKD2, PRNP, PTPN22, PTPRC, PYCARD, RELA, RFTN1, RGCC, RNF31, RSAD2, SH2B2, SH2D1A, SHB, SLA2, SLC15A3, STAP1, STING1, SVEP1, SYK, THEMIS2, TICAM2, TLR1, TLR2, TLR7, TLR8, TLR9, TNF, TNFAIP3, TRAF3, TRAT1, TREM2, TRIL, TRIM25, TRIM5, TSPAN6, TXK, TYROBP, UBASH3A, UNC93B1, VAV1, WNK1, XIAP, ZC3H12A, ZNFX1

Column: 10456_2026_10093_MOESM1_ESM.xlsx-Ridge_plot-GOBP_NEUTROPHIL_CHEMOTAXIS
Genes (35): C3AR1, C5AR1, C5AR2, CCL2, CCL24, CCL3, CCL4, CCL7, CCL8, CD74, CSF3R, CXCL3, CXCL5, CXCL9, CXCR2, DAPK2, FCER1G, IL1B, ITGA1, ITGB2, JAML, LGALS3, NCKAP1L, PF4, PIK3CD, PIK3CG, PIP5K1C, PPBP, PREX1, RAC2, S100A8, S100A9, SYK, TREM1, VAV1
